Paper: PMC11960242
Gene lists read by software from the paper's tables and supplementary files (Rummagene). Names were converted to human gene symbols, whatever the organism studied; row order is not kept.

Column: 42494_2022_116_MOESM3_ESM.xlsx-Sheet1-Gene
Genes (469): ABCF2, ABHD2, ABRA, ACHE, ADAMTS5, ADCY6, ADCY9, ADRA2B, AGTR1, AK4, ALCAM, ALDH1L2, ALS2, AMIGO2, ANKRD52, AP3S2, APLNR, APP, AQP2, ARFIP1, ARID5B, ARL8B, ASF1A, ASF1B, ASTN1, ATAD2, ATP2B4, ATP6AP1, ATP8A1, ATXN1L, ATXN7, AZGP1, B4GALT1, BACE1, BAG4, BANP, BCL11B, BHLHE40, BMP3, BORCS5, C10orf105, C11orf87, C9orf152, CABLES1, CACNA2D4, CAMK2D, CAPN1, CASC3, CBFB, CBLN1, CCDC71L, CD46, CDC27, CDH6, CDK6, CDSN, CEACAM1, CELF1, CELF4, CERS6, CFAP44, CHD4, CHL1, CHRM1, CHST3, CIT, CLCN4, CLDND1, CLEC1A, CLMN, CLTC, CNP, CNTNAP4, COG3, COL25A1, COL4A4, CPEB4, CPM, CREB3L2, CREB5, CRTC1, CSDE1, CSTF2T, CTDSPL, CYB5B, DAB2, DBN1, DCAF5, DCAF7, DCP2, DDR1, DEPDC1B, DHTKD1, DIO2, DIRAS1, DISC1, DMBX1, DPYSL2, DRP2, DTD2, DYNC1I1, DYNC1LI2, DYRK1A, E2F3, EBF2, EEF1AKMT3, EFNB3, EIF5AL1, ELFN2, ELK4, ELOVL4, EMB, ENAH, EPHA8, EPHX3, ERGIC1, ETNK2, ETV6, FAIM2, FAM133A, FBRS, FBXL7, FBXO32, FBXO41, FBXW11, FCGR1A, FCHSD1, FEM1A, FGD6, FGF12, FGFR1, FJX1, FMNL3, FOXJ2, FOXO3, FOXR2, GDAP1, GFRA1, GID4, GJA1, GJB1, GLIS3, GNAO1, GNAZ, GNE, GOLPH3, GPM6A, GPX1, GPX6, GRSF1, HECTD2, HEYL, HGH1, HMGN3, HMGXB3, HOXC5, HOXC8, HTR2C, HYCC2, IGF2R, IKZF1, IKZF4, IL6ST, ING5, INHBC, IPCEF1, IQGAP3, IQSEC2, IREB2, ITGA6, ITGAL, ITPKB, JCAD, JMJD6, JPH4, KAT6A, KCNIP2, KCNJ1, KCNQ3, KDM5A, KIAA0513, KIF21B, KRT31, KRT38, LAMP1, LHFPL1, LIMS2, LIN28B, LIN54, LMAN1, LSAMP, LSM12, M1AP, MAFG, MALT1, MAP3K1, MAP3K11, MAP4K3, MAP6, MAPK1, MARCKSL1, MARF1, MC2R, MCMBP, MED22, MED26, MEF2A, METAP2, MIA3, MID1, MINDY2, MKLN1, MLLT11, MMP24, MNT, MPP7, MPRIP, MPZL2, MR1, MRPL17, MTCL2, MTPN, MYADM, MYCL, MYO5C, MYOZ2, MYOZ3, MYT1, NAA15, NAB1, NABP2, NACC1, NAP1L5, NBN, NCOA3, NCS1, NDOR1, NEBL, NEURL1, NEURL1B, NFATC2, NHSL3, NKAPD1, NOTCH3, NPR3, NR4A3, NRXN2, NT5DC3, NTRK3, NUAK1, NXF1, ODF2, ONECUT2, OPHN1, OSBP, OTUB2, OTUD3, OTULIN, PABIR2, PABPC1L2A, PABPC1L2B, PACSIN1, PAIP2B, PARP8, PAX4, PCDH19, PDCD10, PDGFA, PDLIM2, PEG3, PHF2, PHF20L1, PHF21A, PHYHIPL, PIP4P1, PITPNC1, PITPNM3, PLCB3, PLSCR1, PLXNA4, PM20D2, PODNL1, PODXL, POLD3, POLR3H, POU4F2, PPP1CC, PPP1R9A, PPP2R5B, PPT1, PREP, PRKCA, PRKD1, PRLR, PRRC1, PSD4, PSMD9, PSTPIP2, PTPA, PTPN9, PTPRT, PURB, PWWP3B, QKI, RAB3IP, RAB6B, RABL3, RAD18, RALGAPA1, RARG, RBBP4, REEP4, REEP5, REPIN1, RGS2, RHD, RHOB, RIC3, RNASE13, RNF114, RNF157, RNF4, ROBO2, RORA, RPA1, RPRD1B, RTKN, RTKN2, RUNX1T1, RUSC1, RXRG, S1PR3, SARM1, SATB2, SCAI, SCAMP5, SCN2B, SDC4, SEC14L1, SEC62, SEH1L, SELENOI, SELP, SEMA3E, SEMA5A, SEPHS1, SEPTIN6, SESN2, SEZ6, SF1, SGPL1, SHISA6, SHISA7, SHISA9, SHROOM3, SHTN1, SIRPB1, SKIDA1, SLC12A2, SLC15A4, SLC19A2, SLC1A2, SLC24A3, SLC25A44, SLC2A4, SLC35C1, SLC71A2, SLC7A2, SLC9A2, SMAD5, SMAD7, SMIM13, SMS, SNRPB2, SNX16, SOCS5, SOX4, SP1, SPATS2L, SPTLC2, SRCIN1, SREK1IP1, SRPRA, SRSF7, ST8SIA1, STIMATE, STK17B, STK26, STK38L, STMN4, STUM, SULT4A1, SUOX, SUSD6, SYNCRIP, SYNJ2, SYPL2, SYT9, TAF5L, TAL1, TAP1, TAX1BP1, TBC1D13, TBC1D30, TEF, TEX261, TFAP2B, TFCP2L1, TGOLN2, TIMP2, TMCC2, TMEM138, TMEM43, TMEM47, TMEM59L, TMF1, TNFSF15, TPD52L2, TRIM22, TRIM25, TRPA1, TSPAN9, TTBK1, TTC1, TTC13, TXNDC15, UBA3, UBE3C, UBQLN2, UBXN1, UNC80, USH2A, USP12, USP25, USP7, UST, VAMP1, VAMP2, VASH1, VCL, VPS26B, VPS53, VSTM2L, WASF2, WASF3, WDCP, WDR20, WDR26, XPR1, YWHAQ, YWHAZ, ZBTB4, ZC3H6, ZFHX3, ZFYVE1, ZIC1, ZIC5, ZNF148, ZNF2, ZNF200, ZNF451, ZNF592, ZNF609, ZNF664, ZNF81, ZNF827, ZNF862, ZSWIM5, ZXDA
